Source: Rummagene, which extracts columns of genes from supplementary tables. Genes are given as human symbols even where the study used another organism, and not in the table's order.

Genes (20): TWIST1, ZEB1, CDH1, ACTA2, CTNNB1, SNAI2, ALDH2, LDHA, PDHA1, AR, ENO2, KLK3, PDHB, TWIST2, MPC1, MPC2, AMACR, SNAI1, ACSS2, SYP
Column: mmc1.xlsx-primers_for_QPCR-Supplemental_table_2_Sequences_of_primers_used_in_QPCR
Caption: Multimedia component 1

Paper: PMC8933846
